Paper: PMC5987577
Gene lists read by software from the paper's tables and supplementary files (Rummagene). Names were converted to human gene symbols, whatever the organism studied; row order is not kept.

Column: 13045_2018_610_MOESM1_ESM.docx-0-GENES_WITH_COMPLETE_EXON_COVERAGE
Caption: Prevention (EGAPP), and the recent Next-generation Sequencing: Standardization of Clinical Testing (Nex-StoCT) biomarker guidelines [**1**]  Table S1. 54-gene panel (N = 122 patients)— identifies potential tumor-related genomic alterations within 54 cancer-related genes including amplifications in ERBB2, EGFR, and MET. Only non-synonymous alterations were analyzed. Table S2. 68-gene panel (N = 272 patients), comprising amplifications in 16 genes as well as some fusions and indels. Only non-synonymous alterations were analyzed. Table S3. 70-gene panel (N = 22 patients). Only non-synonymous alterations were analyzed. Table S4. Comparison of clinical characteristics in 438 patients with or without MET alterations (univariate analysis). (DOCX 20 kb)
Genes (11): ABL1 ALK CDKN2A ERBB4 GNA11 IDH2 KRAS MPL NRAS RB1 SMARCB1

Column: 13045_2018_610_MOESM1_ESM.docx-0-GENES_WITH_COMPLETE_EXON_COVERAGE_1
Genes (11): AKT1 APC EGFR EZH2 GNAQ JAK2 MET NPM1 PIK3CA SMO TP53

Column: 13045_2018_610_MOESM1_ESM.docx-0-GENES_WITH_COMPLETE_EXON_COVERAGE_2
Genes (10): AR ATM ERBB2 FGFR1 GNAS JAK3 MYC PDGFRA PTEN SRC

Column: 13045_2018_610_MOESM1_ESM.docx-0-GENES_WITH_COMPLETE_EXON_COVERAGE_3
Genes (10): BRAF CDH1 FBXW7 FGFR2 HNF1A KDR NOTCH1 PROC PTPN11 STK11

Column: 13045_2018_610_MOESM1_ESM.docx-0-GENES_WITH_COMPLETE_EXON_COVERAGE_4
Genes (6): CSF1R FGFR3 HRAS KIT RET TERT

Column: 13045_2018_610_MOESM1_ESM.docx-0-GENES_WITH_COMPLETE_EXON_COVERAGE_5
Genes (6): CTNNB1 FLT3 IDH1 MLH1 SMAD4 VHL

Column: 13045_2018_610_MOESM1_ESM.docx-1-POINT_MUTATIONS_68_genes
Genes (17): AKR7A2 AKT1 BRCA1 CCNE1 CDKN2A ERBB2 FGFR1 GNA11 HRAS JAK3 MAP2K2 MYC NPM1 PIK3CA RET ROS1 STK11

Column: 13045_2018_610_MOESM1_ESM.docx-1-POINT_MUTATIONS_68_genes_1
Genes (17): ALK ARID1A BRCA2 CDH1 CDKN2B ESR1 FGFR2 GNAQ IDH1 KIT MET NF1 NRAS PTEN RHEB SMAD4 TERT

Column: 13045_2018_610_MOESM1_ESM.docx-1-POINT_MUTATIONS_68_genes_2
Genes (16): APC ATM CDK4 CTNNB1 EZH2 FGFR3 GNAS IDH2 KRAS MLH1 NFE2L2 NTRK1 PTPN11 RHOA SMO TP53

Column: 13045_2018_610_MOESM1_ESM.docx-1-POINT_MUTATIONS_68_genes_3
Genes (16): AR BRAF CDK6 EGFR FBXW7 GATA3 HNF1A JAK2 MAP2K1 MPL NOTCH1 PDGFRA RAF1 RIT1 SRC VHL

Column: 13045_2018_610_MOESM1_ESM.docx-1-AMPLIFI-CATIONS_16_genes
Genes (16): AR BRAF CCNE1 CDK4 CDK6 EGFR ERBB2 FGFR1 FGFR2 KIT KRAS MET MYC PDGFRA PIK3CA RAF1

Column: 13045_2018_610_MOESM1_ESM.docx-2-Complete_Exon_Sequencing
Genes (12): AKT1 ATM CCNE1 CTNNB1 FGFR1 GNAS JAK3 MLH1 NPM1 PTPN11 RIT1 TERT

Column: 13045_2018_610_MOESM1_ESM.docx-2-Complete_Exon_Sequencing_1
Genes (12): ALK BRAF CDH1 EGFR FGFR2 HNF1A KIT MPL NRAS RAF1 ROS1 TP53

Column: 13045_2018_610_MOESM1_ESM.docx-2-Complete_Exon_Sequencing_2
Genes (12): APC BRCA1 CDK4 ERBB2 FGFR3 HRAS KRAS MYC NTRK1 RB1 SMAD4 TSC1

Column: 13045_2018_610_MOESM1_ESM.docx-2-Complete_Exon_Sequencing_3
Genes (12): AR BRCA2 CDK6 ESR1 GATA3 IDH1 MAP2K1 NF1 PDGFRA RET SMO VHL

Column: 13045_2018_610_MOESM1_ESM.docx-2-Complete_Exon_Sequencing_4
Genes (11): ARAF CCND1 CDKN2A EZH2 GNA11 IDH2 MAP2K2 NFE2L2 PIK3CA RHEB SRC

Column: 13045_2018_610_MOESM1_ESM.docx-2-Complete_Exon_Sequencing_5
Genes (11): ARID1A CCND2 CDKN2B FBXW7 GNAQ JAK2 MET NOTCH1 PTEN RHOA STK11

Column: 13045_2018_610_MOESM1_ESM.docx-2-Complete_Exon_Sequencing_6
Genes (9): AR CCND1 CCNE1 CDK6 ERBB2 FGFR2 KRAS MYC PIK3CA

Column: 13045_2018_610_MOESM1_ESM.docx-2-Complete_Exon_Sequencing_7
Genes (9): BRAF CCND2 CDK4 EGFR FGFR1 KIT MET PDGFRA RAF1

Column: 13045_2018_610_MOESM1_ESM.docx-2-Complete_Exon_Sequencing_8
Genes (6): ALK FGFR2 FGFR3 NTRK1 RET ROS1
